Paper: PMC9459094 (part 1 of 4)
Source: Rummagene, which extracts columns of genes from supplementary tables. Genes are given as human symbols even where the study used another organism, and not in the table's order.

Column: Table1.XLSX-Supplementary_Table_4-Supplementary_table_4_DEGs_between_cluster1_and_cluster2
Caption: Click here for additional data file
Genes (840): AADAC, ABCA13, ABCA4, ABCB5, ABTB3, ACOXL, ACTBL2, ACTL8, ACTN2, ADAM12, ADAM2, ADAM33, ADAM7, ADAMTS14, ADD2, ADGRB1, ADGRF4, ADGRG4, ADGRG7, ADRA1D, ADRB3, AFM, AGR2, AGR3, AGTR1, AKNAD1, AKR1B15, AKR1D1, ALOXE3, AMER2, ANGPTL8, ANKFN1, ANKRD18B, ANKRD30A, ANKRD30B, ANXA8, ANXA8L1, AP3B2, APCDD1L, ARHGAP40, ARHGDIG, ARHGEF4, ARID3C, ARL14, ARL9, ARSF, ARSI, ARTN, ASB17, ASB5, ASCL1, ASIC1, ASIC2, ATP10B, ATP13A5, ATP2B3, ATP4A, B3GALT5, B4GALNT4, BARX1, BCAS1, BDKRB1, BEAN1, BECN2, BEND6, BFSP2, BLACAT1, BMP5, BMP7, BMPR1B, BNC1, BNIP5, BRDT, BRS3, C10orf90, C11orf86, C11orf87, C14orf180, C19orf81, C1QL2, C1orf87, C20orf141, C2CD4A, C4BPA, C6orf118, C6orf141, CA4, CACNA1B, CACNA1G, CACNG6, CALY, CAPN8, CASKIN1, CASP14, CBS, CBY2, CCDC185, CCDC197, CCDC33, CCDC63, CCL11, CCL13, CCL25, CCL26, CCL7, CCN5, CCNA1, CCNO, CD177, CD19, CD8B2, CDH12, CDH15, CDH17, CDH3, CDHR4, CDK5R2, CELF5, CES5A, CFAP107, CFAP47, CFHR1, CFHR3, CFHR4, CGA, CHAT, CHGA, CHP2, CHRDL1, CHRDL2, CHRNA4, CHRNA9, CHST4, CHST6, CIBAR2, CIDEC, CILP2, CKMT1A, CKMT1B, CLCA2, CLEC18C, CLEC2L, CLGN, CLMP, CLVS2, CNGA3, CNGB1, CNPY1, CNTN6, COCH, COL10A1, COL11A1, COL17A1, COL19A1, COL22A1, COL26A1, COL7A1, COLGALT2, COMP, COX6B2, CPA2, CPA4, CPA5, CPEB1, CPLX2, CPNE4, CPNE6, CPXM1, CPZ, CR2, CRABP1, CRHR1, CRIPTO, CRNN, CRP, CRYBA4, CRYBG2, CRYGN, CSF2, CSMD3, CSRP3, CST2, CST5, CTNNA2, CTNND2, CTXN3, CXCL5, CYP11A1, CYP19A1, CYP26A1, CYP26C1, CYP2C18, CYP4A11, CYP4A22, DAB1, DAW1, DHRS2, DIPK1C, DIRAS1, DLK1, DLL3, DLX4, DMBX1, DMRT1, DMRT3, DMRTA2, DNAH3, DNER, DOCK3, DPF1, DPP10, DPYSL4, DPYSL5, DQX1, DRC11L, DRD2, DRP2, DUOXA1, DUSP9, DYDC1, DYDC2, ECEL1, EDAR, EDN3, EGFL6, ELSPBP1, EN1, EN2, ENTHD1, EPB41L4B, EPGN, EPHA10, EPHA5, EPHA8, EPN3, EPYC, ERC2, EREG, ERN2, ERVMER34-1, ERVV-2, ESRP1, ETV4, EVX1, EXD1, EYA1, F2, FAM133A, FAM9A, FAM9B, FAXC, FBN3, FCRL2, FCRL4, FCRL5, FDCSP, FETUB, FFAR1, FGA, FGF23, FGF5, FGF7, FGF9, FGFBP1, FMR1NB, FOXA2, FOXA3, FOXB1, FOXE1, FOXG1, FRMD1, FRMD5, FRRS1L, FSCN2, FST, FSTL5, FXYD3, G6PC1, GABRA2, GAD1, GAL, GALNT17, GALNTL6, GALR2, GAPDHS, GAS2L2, GCK, GCKR, GDAP1L1, GDF5, GFAP, GFPT2, GJA3, GJB3, GJB4, GJB6, GJD4, GLP2R, GLRA3, GNB3, GOLGA6L2, GOLGA6L7, GPR150, GPR78, GPR87, GPRC5A, GREM1, GREM2, GRHL2, GRHL3, GRIK1, GRIK4, GRIN1, GRM4, GRP, GSDMC, GSG1, GSG1L, GSG1L2, GSX2, GUCA1A, GUCY2D, GUCY2F, GYG2, HAMP, HAO1, HAO2, HAS1, HCAR2, HCAR3, HCN1, HCN4, HEPACAM, HHATL, HHIPL2, HMGA2, HMGCS2, HOXA13, HOXB13, HOXB9, HOXD12, HP, HPR, HRK, HS3ST3A1, HSPB3, HTR1D, HTR3A, IBSP, ICAM5, IFNE, IGDCC4, IGF2BP2, IGF2BP3, IGFBP1, IGFL2, IGFN1, IGL, IGSF5, IL11, IL1R2, IL20RB, IL22RA2, IL31RA, IL6, IL9, INA, INHA, INHBE, INSM1, INSM2, INSRR, INSYN2A, ISL2, ISM2, ITIH1, ITIH4, ITPKA, IVL, KBTBD12, KCNG1, KCNG3, KCNH1, KCNH2, KCNH3, KCNIP1, KCNJ6, KCNK15, KCNK17, KCNQ2, KCNS1, KIF1A, KIF5A, KIRREL3, KLC3, KLF14, KLF17, KLK1, KLK10, KLK11, KLK13, KLK2, KLK4, KLK5, KLK8, KREMEN2, KRT15, KRT20, KRT23, KRT24, KRT25, KRT32, KRT34, KRT39, KRT78, KRT79, KRTAP16-1, KRTAP2-3, L1CAM, LAMP5, LANCL3, LBP, LCE5A, LCN1, LCN2, LEMD1, LEP, LGI1, LHFPL3, LHFPL5, LHX1, LHX2, LHX9, LINGO2, LIPH, LIPI, LMO1, LPA, LPAR3, LPO, LRFN5, LRRC15, LRRN1, LRRTM1, LRTM2, LSAMP, LY6D, LYPD1, LYPD6, MAFA, MAGEA10, MAGEL2, MAP3K15, MAT1A, MATN4, MBL2, MCIDAS, MEGF10, MEIOSIN, MELTF, MFSD2A, MFSD6L, MIXL1, MKX, MMP10, MMP12, MMP13, MMP17, MMP20, MMP3, MMP8, MNX1, MOCOS, MOG, MOGAT2, MPP2, MPPED1, MRAP, MSX2, MTTP, MUC12, MUC13, MUC17, MUC5B, MUCL1, MYBPC1, MYF6, MYH13, MYL10, MYL3, MYMX, MYO3B, MYT1L, NALCN, NANOGP8, NAT16, NAV3, NCAM1, NCAM2, NDP, NECTIN4, NEFM, NHLH2, NIPAL4, NKAIN2, NKX2-2, NKX2-5, NKX3-2, NKX6-1, NKX6-3, NMU, NMUR2, NPBWR1, NPC1L1, NPFFR2, NPTX1, NR0B1, NTF4, NTNG1, NUDT11, NYAP2, OBP2A, ODAD2, ODAPH, OLFM4, ONECUT1, ONECUT2, OPN5, OR10Q1, OR13A1, OR2H2, ORM1, OTP, OTX1, OVOL2, P2RX6, PADI3, PAEP, PAGE2B, PAGE5, PAK5, PAK6, PANX2, PAX5, PBOV1, PCBP3, PCDH11X, PCSK1, PCSK9, PDCL2, PDE6A, PDGFRL, PDIA2, PEX5L, PGBDF, PI15, PI3, PITX1, PITX3, PKP3, PLA2G2A, PLA2G2C, PLA2G2D, PLA2G2F, PLA2G4D, PLA2G4F, PLAAT1, PLAC1, PLEKHG4B, PLEKHS1, PLG, PLXNA4, PLXNB3, PNLIPRP1, PNLIPRP2, PNPLA5, PODNL1, POPDC3, POU3F2, PPDPFL, PPP1R1A, PPP1R1B, PPP1R27, PPP2R2C, PPP4R4, PPY, PRAC2, PRAME, PRKCG, PROM2, PRR36, PRSS22, PRSS3, PRSS54, PSG1, PSG4, PSG5, PTGER1, PTPRH, PTPRN, PTPRQ, PTPRZ1, PYDC1, PYY, RAB27B, RAB3B, RAD21L1, RBM11, REEP2, REG3G, REG4, REN, RFLNA, RFPL4B, RFX4, RGS17, RGS20, RGS7, RHBG, RIMS2, RIMS4, RNF223, ROR2, RORB, ROS1, RPTN, RSPO1, RSPO2, RSPO4, RTBDN, RTL1, RTL3, RTL9, RTP3, RYR2, S100G, SAA1, SAA2, SAA2-SAA4, SAA4, SACK1A, SACK1C, SACK1E, SAXO5, SBSN, SCARA5, SCEL, SCG3, SCGN, SCN2A, SCN3A, SCN4A, SCNN1G, SDR16C5, SEC14L5, SEMA3D, SEMA3E, SERPINA12, SERPINA3, SERPINA4, SERPINA9, SERPINB2, SERTM1, SERTM2, SFRP5, SFTPB, SH3GL3, SHISAL1, SHOX2, SIAH3, SIGLECL1, SIX2, SIX4, SLAMF9, SLC10A2, SLC12A8, SLC13A1, SLC13A5, SLC18A3, SLC22A12, SLC22A13, SLC22A24, SLC22A31, SLC22A6, SLC22A8, SLC25A48, SLC26A9, SLC28A3, SLC30A10, SLC34A1, SLC38A3, SLC38A5, SLC39A12, SLC4A3, SLC52A1, SLC5A1, SLC5A12, SLC5A8, SLC6A11, SLC6A14, SLC6A15, SLC6A18, SLC6A19, SLC6A7, SLC7A13, SLC7A14, SLC7A4, SLC8A2, SLC9C2, SLCO6A1, SLITRK2, SLN, SLPI, SMIM45, SMKR1, SMOC1, SNCB, SNTG1, SNTG2, SOX1, SOX2, SP5, SPACA3, SPATA12, SPEG, SPOCD1, SRPX2, ST6GALNAC5, ST8SIA2, ST8SIA3, STK31, STMN2, STOML3, STRA6, STXBP5L, SULT2B1, SULT4A1, SUSD4, SYNGR3, SYT12, SYT14, SYT16, SYT3, SYT5, SYT8, TAC3, TAFA3, TAFA4, TAL2, TBX5, TCERG1L, TCF24, TCHH, TCN1, TDRD5, TEKT4, TENM3, TEX13B, TEX19, TF, TFAP2A, TFAP2C, TFF2, TGM1, TGM4, TGM5, TH, THRSP, TLL2, TLX1, TLX2, TM4SF19, TMC3, TMC5, TMEFF1, TMEM132D, TMEM151A, TMEM158, TMEM174, TMEM63C, TMEM74, TMEM82, TMPRSS11E, TMPRSS7, TNNI3, TNNT1, TNR, TRIM10, TRIM54, TRIML2, TRNP1, TRPM3, TRPM8, TRPV3, TSPEAR, TUBA3C, TUBB3, UCN2, UCP1, UGT1A10, UGT3A2, ULBP1, UMODL1, USH2A, UTS2R, VGF, VIL1, VSTM2L, VWA3A, VWA3B, VWA5B1, VWDE, WFDC10B, WFDC12, WFDC13, WFDC3, WFDC5, WNT2, WNT7A, WNT7B, WT1, XDH, XK, XKR3, XKR4, XKR7, ZAN, ZBTB7C, ZCCHC12, ZFHX4, ZFP42, ZIC1, ZIC2, ZIC4, ZIC5, ZNF114, ZNF365, ZNF804B, ZP1, ZPLD1

Column: Table1.XLSX-Supplementary_Table_6-Supplementary_table_6_Predicting_the_target_genes_of_DEipr-miRNAs
Caption: Click here for additional data file
Genes (1377): AAK1, ABCA1, ABCG4, ABHD2, ABHD5, ABI1, ABL2, ACAP2, ACBD5, ACER2, ACIN1, ACSF2, ACSL4, ACTR1A, ACVR1B, ACVRL1, ADAM9, ADAMTS5, ADAMTSL2, ADAR, ADGRD1, ADIPOR2, ADRA1B, AEN, AFF1, AFF4, AFG1L, AGFG2, AGO1, AGO3, AHCTF1, AHNAK, AHRR, AJAP1, AJUBA, AK4, AKAP11, AKAP13, AKAP9, AKT3, AKTIP, ALG3, ALX4, AMER2, ANKFY1, ANKH, ANKIB1, ANKRD12, ANKRD13C, ANKRD17, ANKRD28, ANKRD29, ANKRD33B, ANKRD50, ANKRD52, ANKRD9, ANO6, AP2B1, AP3D1, APBB2, APCDD1, APP, APPL1, ARAP2, ARHGAP1, ARHGAP12, ARHGAP26, ARHGAP31, ARHGAP35, ARHGAP42, ARHGEF10, ARHGEF11, ARHGEF18, ARHGEF28, ARHGEF3, ARHGEF7, ARID4A, ARID4B, ARL1, ARL4A, ARL4C, ARL5A, ARMC8, ARSJ, ASF1A, ASXL2, ASXL3, ATAD2, ATE1, ATG14, ATG16L1, ATG2A, ATG2B, ATG7, ATL3, ATOH1, ATOH8, ATP11A, ATP1A2, ATP2B2, ATXN1, ATXN1L, ATXN7L1, B3GALT2, B4GALT6, BAG2, BAHD1, BAMBI, BBX, BCL11B, BCL2L11, BCL2L2, BCL6, BCR, BECN1, BHLHE41, BICC1, BICD2, BICRAL, BID, BMP2, BMP2K, BMPR2, BNC2, BNIP2, BNIP3L, BRD4, BRMS1L, BRWD1, BTBD10, BTBD7, BTG1, BTG2, BTG3, BZW1, C15orf61, C2CD2, C2orf69, C3orf38, C3orf70, C6orf120, C6orf62, CABCOCO1, CABLES1, CACUL1, CADM2, CALD1, CAMK2N1, CAMK2N2, CAMTA2, CANT1, CAPN15, CAPN7, CAPRIN1, CAPRIN2, CASP9, CBX8, CC2D1A, CCDC144A, CCDC25, CCDC50, CCDC71L, CCL1, CCND1, CCND2, CCNG2, CCNJ, CCNT2, CCSER2, CD226, CD274, CD69, CDC23, CDC37L1, CDC40, CDCA3, CDCA7, CDH19, CDH24, CDK6, CDKN1A, CELF2, CELSR2, CENPO, CENPQ, CEP120, CEP128, CEP170, CEP57, CEP97, CERCAM, CERS6, CFL2, CHAF1A, CHD2, CHD5, CHD9, CHIC1, CHRM2, CHST7, CIC, CIT, CLIP4, CLOCK, CLUH, CMKLR1, CMPK1, CMTM4, CMTR2, CNGB3, CNN1, CNNM2, CNNM3, CNOT12, CNOT6L, CNOT7, COL19A1, COL4A1, COL4A3, COQ2, CORO2B, COX20, COX7A2L, COX8C, CPEB3, CRAMP1, CREB1, CREB5, CREBRF, CRIM1, CRIPT, CRK, CROT, CRTC3, CRY2, CRYBG3, CSF1, CSGALNACT1, CSNK1A1, CSNK1G1, CSRNP3, CTDSPL, CTDSPL2, CTSA, CUL3, CXCL14, CXCL8, CYB561D1, CYBRD1, CYP26B1, CYP2U1, DAB1, DAB2, DAZAP2, DCAF8, DCBLD2, DCUN1D3, DDHD1, DDIAS, DDX5, DEDD, DENND10, DENND11, DENND5B, DERL2, DGKH, DGKQ, DIP2A, DIP2C, DLGAP2, DMRTA2, DNAJB6, DNAJB9, DNAJC15, DNAJC16, DNAJC27, DNAJC28, DNAL1, DNM2, DOCK4, DOK6, DORIP1, DPF3, DPP3, DPYSL2, DPYSL5, DRD1, DSG4, DSTYK, DUSP2, DUSP8, DYNC1LI2, DYNLT5, DYRK1A, DYRK2, E2F1, E2F2, E2F3, E2F5, EDA2R, EEA1, EEIG1, EFCAB14, EFNB1, EFNB2, EGFR, EGLN1, EGLN3, EGR2, EIF2S1, EIF4E, EIF4G2, EIF4H, EIF5A2, EIF5B, ELAVL2, ELK3, ELK4, ELOA, ELOVL6, EMSY, ENPP5, ENTPD4, ENTREP2, EPAS1, EPGN, EPHA4, EPHA5, EPHA7, EPHB4, ERBB3, ERC1, EREG, ERI1, ERMP1, ERO1B, ESR1, ETV1, EXPH5, EXT1, EZH1, F3, FAF2, FAIM2, FAM117A, FAM117B, FAM131B, FAM13A, FAM13C, FAM168A, FAM177A1, FAM199X, FAM216B, FAM219B, FAM222B, FAM3C, FASTK, FAT2, FAT3, FAT4, FBXL3, FBXL5, FBXO10, FBXO21, FBXO28, FBXO31, FBXO39, FBXO41, FBXO48, FBXW11, FCHO2, FEM1B, FEM1C, FGD1, FGD4, FGD5, FGF12, FGF4, FGF5, FHIP2A, FHIP2B, FIBIN, FICD, FIGN, FITM2, FJX1, FLT1, FMNL3, FNBP1L, FNBP4, FNDC3A, FNDC3B, FOXA1, FOXB1, FOXF1, FOXJ2, FOXJ3, FOXK2, FOXL2, FOXQ1, FRK, FRMD4A, FRMD4B, FRMD6, FRRS1L, FRS2, FRZB, FSD1L, FSTL4, FURIN, FXR1, FYCO1, FYN, FZD3, FZD4, G3BP1, GAB1, GABBR2, GAD2, GALNT10, GAN, GAREM1, GATAD2B, GBF1, GCNT4, GDA, GDF11, GGCX, GID4, GIGYF1, GINM1, GINS1, GIT2, GJA1, GLIS3, GMCL1, GMPR, GNA11, GNB5, GNS, GOLGA1, GOSR1, GPC6, GPD2, GPLD1, GPR137B, GPR137C, GPR157, GPR37, GPR37L1, GPR6, GPR63, GRHL2, GRIN2B, GUCY1A1, GXYLT1, HABP4, HAPSTR1, HAS2, HAUS8, HBP1, HCN4, HDAC4, HECA, HECTD2, HEG1, HIF1A, HIVEP3, HLF, HMBOX1, HMGA2, HMGB3, HOOK3, HOXA2, HOXB13, HOXD11, HP1BP3, HPS5, HS2ST1, HS3ST3A1, HS3ST5, HSPA8, HTR2A, HYCC2, ICMT, IGF2BP1, IGSF10, IKZF4, IL17RD, IL1RAP, IL1RAPL1, IL25, IL6ST, INO80, INO80D, INTS6, IP6K1, IPCEF1, IPMK, IPO7, IPO9, IQSEC1, IQSEC2, IRF1, IRF2BP2, IRF9, ISM1, ISM2, ITCH, ITFG1, ITGA4, ITGB6, ITGB8, ITPKB, ITPRIPL2, JAK1, JAZF1, JCAD, JOSD1, JPT1, KAT2B, KATNAL1, KCNB1, KCNJ10, KCNK10, KCNMB3, KCNRG, KCNS2, KDM2A, KDM6B, KIAA0232, KIAA0513, KIAA1671, KIF1B, KIF23, KIF26B, KIF3B, KIF5A, KIRREL1, KLF10, KLF11, KLF12, KLF3, KLF9, KLHL15, KLHL2, KLHL20, KLHL28, KLHL36, KLHL8, KMT2A, KMT2B, KMT2C, KMT5B, KPNA2, KPNA3, KPNA4, KPNA5, KRT81, L3MBTL3, LAMA3, LAMP1, LAMP5, LAMTOR1, LAPTM4A, LASP1, LCOR, LDLR, LDLRAD3, LDLRAP1, LHX4, LHX6, LHX8, LHX9, LIF, LIMA1, LIMK1, LIN52, LITAF, LLPH, LMO3, LPGAT1, LRATD2, LRCH1, LRIG1, LRP12, LRP1B, LRP8, LRRC20, LRRC40, LRRC55, LUZP1, LYPD6, LYSMD3, LYST, LZIC, M6PR, MAGOHB, MAK16, MALSU1, MAP3K1, MAP3K11, MAP3K12, MAP3K2, MAP3K3, MAP3K5, MAP3K8, MAP3K9, MAP7, MAPK1, MAPK1IP1L, MAPK4, MAPRE1, MAPRE3, MARK4, MAST3, MASTL, MAT2B, MBD2, MBD5, MBNL3, MBTPS1, MCC, MCF2L, MCL1, MCM3, MECP2, MED12L, MED17, MED6, METAP1, MEX3D, MFAP3L, MFN1, MFN2, MICAL3, MICOS10-NBL1, MID1, MIDN, MIER2, MIER3, MIMS1, MINK1, MKLN1, MKNK2, MKRN1, MLLT1, MLLT6, MMP2, MMP24, MORF4L1, MOSMO, MOSPD2, MPDZ, MRTFB, MSL1, MSMO1, MTERF4, MTF1, MTMR3, MTSS2, MTURN, MXD1, MXI1, MYCL, MYCN, MYLIP, MYNN, MYO1D, MYO5B, MYO9A, MYT1L, NAA30, NABP1, NACC2, NAGK, NANOS1, NAPEPLD, NAV2, NBEA, NBEAL1, NBEAL2, NBL1, NCEH1, NCKAP5, NCOA3, NCOR1, NDEL1, NEDD4L, NEK10, NEK9, NETO2, NEURL1B, NEUROD2, NEUROG1, NEUROG2, NEUROG3, NFAT5, NFIB, NFIC, NHLH1, NHLRC3, NHS, NHSL3, NIBAN1, NIBAN2, NIN, NKIRAS1, NKX2-2, NKX3-2, NKX6-1, NOL4, NPAS2, NPAS3, NPAT, NPLOC4, NPM1, NR2C2, NR4A2, NR4A3, NRBP1, NRIP3, NRSN1, NSD2, NSD3, NTN1, NTN4, NTNG1, NUBP1, NUFIP2, NUP35, OCRL, OGA, ONECUT3, OPCML, ORAI1, ORMDL3, OSBPL5, OSM, OSR1, OSTM1, OTUD1, OTUD3, OTUD4, OXR1, PAF1, PAFAH1B1, PAFAH1B2, PAFAH2, PAK3, PAK5, PALLD, PANK3, PANX2, PARD6B, PARP6, PBX3, PCDHA1, PCDHA10, PCDHA11, PCDHA12, PCDHA13, PCDHA2, PCDHA3, PCDHA4, PCDHA5, PCDHA6, PCDHA7, PCDHA8, PCDHA9, PCDHAC1, PCDHAC2, PCMTD1, PCNP, PCYT1B, PDCD1LG2, PDE1B, PDE3B, PDGFB, PDGFRA, PDK3, PDLIM5, PDPR, PDS5A, PEAK1, PER1, PEX5L, PFKFB3, PFKP, PFN2, PGBD5, PGM2L1, PGP, PHAF1, PHC3, PHF1, PHF6, PHIP, PHLPP2, PHTF2, PIGH, PIK3R1, PIKFYVE, PIP4K2A, PIP4K2C, PITPNA, PKD1, PKD2, PKIA, PKN2, PKNOX1, PLAG1, PLAGL2, PLCB1, PLCXD3, PLEKHA3, PLEKHA7, PLEKHA8, PLEKHM1, PLEKHO2, PLPPR5, PLS1, PLSCR4, PLXDC2, PLXNA1, POC1B-GALNT4, POFUT1, POLQ, POLR3G, PON2, POPDC1, POU6F1, POU6F2, PPARA, PPARD, PPARGC1B, PPM1A, PPP1R15B, PPP1R21, PPP1R3B, PPP1R3G, PPP2CA, PPP2R2A, PPP3R1, PPP6C, PPP6R1, PPP6R2, PPP6R3, PRDM10, PRDM12, PRDM6, PREX1, PRKACB, PRR12, PRR14L, PRR15, PRR16, PRRG1, PRRG4, PRRX1, PSD, PSEN1, PSMB5, PTBP1, PTCHD1, PTEN, PTGDR, PTGFRN, PTGR3, PTHLH, PTPDC1, PTPN21, PTPN3, PTPN4, PTPRD, PTPRJ, PURA, PURB, PURG, PXK, PXYLP1, QKI, QNG1, QTMAN, RAB10, RAB11FIP1, RAB11FIP4, RAB11FIP5, RAB12, RAB21, RAB22A, RAB30, RAB5B, RAB8B, RABEP1, RACGAP1, RAD23B, RAP2C, RAPGEF1, RAPGEF2, RAPGEF4, RAPGEF5, RAPGEFL1, RAPH1, RARB, RASA2, RASD1, RASGEF1A, RASGRF2, RASL11B, RASSF2, RASSF3, RB1, RB1CC1, RBBP7, RBL1, RBL2, RBM15B, RBM20, RBM24, RBMS1, RBMS2, RCOR1, REEP3, REPS2, REST, RETREG2, RETREG3, REV3L, RGL1, RGMA, RGMB, RGS17, RGS4, RGS9BP, RHO, RHOC, RIMKLA, RIMS2, RLIM, RND3, RNF128, RNF13, RNF145, RNF150, RNF2, RNF217, RNF38, RNF4, RNF6, ROCK2, RORA, RORB, RORC, RPA2, RPP14, RPS6KA1, RPS6KA2, RPS6KA3, RPS6KA4, RPS6KA5, RPS6KA6, RRAGD, RRM2, RSBN1, RSRC2, RSRP1, RUBCN, RUFY2, RUNDC1, RUNX1, RUNX3, RYBP, S1PR1, SACK1F, SACS, SALL1, SALL3, SAMD12, SAMD8, SAMTOR, SAR1B, SASH1, SATB1, SCAMP2, SCAMP5, SCD5, SCML2, SCN1A, SCN2A, SCN2B, SCRT2, SDC2, SEMA4B, SEMA4G, SEMA5A, SEMA7A, SENP5, SEPTIN7, SERP1, SERTAD2, SESN2, SESN3, SETD7, SFMBT1, SFXN5, SGTB, SH2D5, SH3BP5, SH3PXD2A, SHANK2, SHF, SHISA6, SHOC2, SIK1, SIK2, SIN3B, SINHCAF, SIPA1L3, SIRPA, SIRT7, SKI, SKIDA1, SKOR1, SLAIN2, SLC11A1, SLC16A12, SLC16A6, SLC16A9, SLC17A7, SLC1A2, SLC22A23, SLC24A2, SLC24A4, SLC25A27, SLC25A36, SLC25A44, SLC25A51, SLC29A2, SLC2A4, SLC2A8, SLC30A1, SLC30A3, SLC30A5, SLC30A7, SLC33A1, SLC35F3, SLC36A1, SLC38A1, SLC39A6, SLC39A9, SLC40A1, SLC41A1, SLC45A4, SLC46A3, SLC48A1, SLC49A4, SLC4A4, SLC4A7, SLC5A3, SLC67A2, SLC6A5, SLC6A9, SLC71A1, SLC7A2, SLC9A2, SLITRK2, SLITRK3, SLK, SMAD1, SMAD5, SMAD6, SMAD7, SMIM14, SMOC1, SMOC2, SMTNL2, SMURF1, SNTB2, SNTG1, SNX12, SNX16, SNX21, SNX8, SNX9, SOBP, SOCS6, SOCS7, SORL1, SOS1, SOWAHC, SOX4, SP8, SP9, SPOPL, SPRED1, SPRY4, SPTY2D1, SQSTM1, SRCIN1, SRGAP1, SRGAP3, SRI, SRPK2, SRSF12, SS18L1, SSH1, SSX2IP, ST3GAL1, ST6GALNAC3, ST6GALNAC6, ST8SIA2, ST8SIA3, STARD4, STAT3, STC1, STEEP1, STK11, STK11IP, STK17B, STK38, STRBP, STRIP2, STX6, STXBP5, STYX, SUCO, SULF1, SUMF1, SUSD6, SV2B, SYAP1, SYNCRIP, SYNE1, SYNE2, SYNM, SYT7, SYTL4, TACC1, TADA2B, TAFA1, TAGAP, TAL1, TANC1, TANC2, TAOK1, TAOK2, TAOK3, TBC1D10C, TBC1D15, TBC1D17, TBC1D2, TBC1D20, TBC1D8B, TBC1D9, TBCEL, TBL1X, TBX3, TCF21, TCF4, TCF7L1, TENM1, TENT5C, TET1, TET2, TET3, TGFB1I1, TGFBR2, TGFBRAP1, TGOLN2, THBS2, THRA, THRB, TIAM1, TIMM17A, TIMM8B, TIMP2, TIPARP, TLE4, TLR4, TMBIM6, TMCC1, TMED8, TMEM100, TMEM123, TMEM127, TMEM131L, TMEM132B, TMEM167A, TMEM168, TMEM200C, TMEM231, TMEM245, TMEM25, TMEM50B, TMEM64, TMTC1, TMUB2, TMX3, TNFAIP1, TNFRSF21, TNFSF11, TNKS2, TNRC6A, TNRC6B, TNRC6C, TNS1, TOLLIP, TOPORS, TP53INP1, TP53INP2, TP73, TPPP, TPRG1L, TRAPPC10, TRAPPC14, TRIM3, TRIM32, TRIM36, TRIM37, TRIM44, TRIM66, TRIM71, TRIM8, TRIOBP, TRIP10, TRIP11, TROAP, TRPC4, TRPM3, TRPS1, TRPV6, TSC22D2, TSG101, TSHZ3, TSKU, TSPAN9, TSR1, TTC39C, TTC7A, TTC9, TTPAL, TUSC2, TVP23B, TWF1, TWIST1, TXLNA, TXNIP, U2SURP, UBASH3A, UBASH3B, UBC, UBE2B, UBE2J1, UBE2Q2, UBE2QL1, UBE2W, UBE3C, UBFD1, UBN2, UBR5, UBXN2A, UCP3, UEVLD, UGDH, UHMK1, ULK1, UNC80, UNK, UNKL, UPF3A, URGCP, URI1, USF3, USP24, USP28, USP3, USP31, USP32, USP37, USP46, USP47, USP53, USP6, UTP25, UTS2B, UXS1, VANGL1, VASH2, VASP, VAV2, VEGFA, VLDLR, VPS13A, VPS13C, VPS26A, VSX1, VTI1A, VWA7, WAC, WASF3, WDFY2, WDFY3, WDR37, WDR82, WEE1, WFS1, WIPF2, WNK1, WNK3, WNT9B, WWC2, XIAP, XKR4, XRN1, XRRA1, YES1, YOD1, YPEL1, YPEL2, YPEL4, YTHDF3, ZBTB14, ZBTB18, ZBTB20, ZBTB21, ZBTB33, ZBTB37, ZBTB4, ZBTB41, ZBTB43, ZBTB44, ZBTB47, ZBTB6, ZBTB7A, ZBTB8A, ZBTB9, ZC3H12C, ZC3H7B, ZDHHC1, ZDHHC8, ZDHHC9, ZFAND4, ZFP3, ZFP91, ZFPM2, ZFYVE16, ZFYVE26, ZFYVE9, ZHX2, ZNF148, ZNF2, ZNF202, ZNF217, ZNF236, ZNF25, ZNF280B, ZNF362, ZNF367, ZNF385A, ZNF512B, ZNF532, ZNF597, ZNF618, ZNF652, ZNF697, ZNF70, ZNF703, ZNF704, ZNF74, ZNF800, ZNF805, ZNF827, ZNFX1, ZRANB1, ZSCAN25, ZXDA

Column: Table1.XLSX-Supplementary_Table_6-Unnamed_1
Caption: Click here for additional data file
Genes (1329): AAK1, ABCA1, ABCA10, ABCD2, ABCG4, ABHD2, ABHD5, ABI1, ABL2, ABT1, ACADSB, ACBD5, ACIN1, ACSL4, ACTR1A, ADAM9, ADAMTS5, ADAMTSL5, ADARB1, ADAT2, ADGRD1, ADGRL3, AEN, AFF1, AFF4, AFG1L, AGA, AGFG1, AGFG2, AGO1, AGTPBP1, AHNAK, AHRR, AIFM2, AJUBA, AK4, AKAP11, AKAP13, AKAP5, AKT3, AKTIP, ALX4, AMER2, AMIGO2, AMPD3, ANKFY1, ANKH, ANKIB1, ANKRD13C, ANKRD17, ANKRD29, ANKRD33B, ANKRD50, ANKRD52, ANO6, AP1G1, AP2B1, AP3D1, APBB2, APCDD1, APP, ARAP2, AREL1, ARHGAP1, ARHGAP12, ARHGAP24, ARHGAP26, ARHGAP35, ARHGEF10, ARHGEF11, ARHGEF18, ARHGEF28, ARHGEF3, ARID4A, ARID4B, ARL1, ARL4C, ARMC8, ARSJ, ARSL, ASB1, ASXL3, ATAD2, ATE1, ATG14, ATG16L1, ATG2B, ATG7, ATL3, ATP12A, ATP1A2, ATXN1, ATXN1L, ATXN7L1, AVL9, B2M, B3GALT2, BAHD1, BAMBI, BBIP1, BBX, BCL11B, BCL2L11, BCL2L15, BCR, BECN1, BEST3, BHLHE41, BICC1, BICD2, BLTP3A, BMP2, BMP8B, BMPR2, BNC2, BNIP2, BRMS1L, BRWD1, BTBD10, BTBD7, BTBD9, BTG2, BTG3, BTN3A1, BTN3A2, BUD23, C11orf58, C21orf58, C2CD2, C2CD4A, C2orf69, C3orf38, C3orf70, C6orf120, C6orf141, C9orf40, C9orf72, CAAP1, CABLES1, CACNB4, CACUL1, CADM2, CALD1, CAMK2D, CAMK2N1, CAMK2N2, CAMTA1, CAMTA2, CAPN15, CAPRIN2, CAPS2, CARD8, CARNMT1, CBFB, CBLN4, CBX1, CBX5, CC2D1A, CCDC68, CCDC71L, CCL1, CCND1, CCND2, CCNG2, CCP110, CCSAP, CCSER1, CCSER2, CD274, CD36, CD69, CDC23, CDC25A, CDC37L1, CDC40, CDC5L, CDCA7, CDH24, CDIN1, CDKN1A, CELSR2, CENPQ, CEP120, CEP126, CEP128, CEP170, CEP43, CEP97, CERCAM, CERS2, CERS6, CFL2, CHAF1A, CHD5, CHD9, CHIC1, CHP2, CHRM2, CIT, CLEC12A, CLEC12B, CLEC4D, CLIP4, CLOCK, CLXN, CMKLR1, CMPK1, CMTR2, CNGB3, CNN1, CNOT12, CNOT4, CNOT6, CNOT6L, CNOT7, CNRIP1, CNTNAP3, CNTNAP3B, COA1, COA5, COIL, COL19A1, COL4A1, COL4A2, COL4A3, COMMD6, COQ2, CORO2B, COX7A2, COX7A2L, COX8C, CPEB3, CPOX, CREB1, CREB5, CREBRF, CRIM1, CRIPT, CRK, CROT, CRY2, CRYBG3, CSDE1, CSGALNACT1, CSRNP3, CTDSPL2, CTSA, CTSK, CXCL14, CXCL6, CYB561D1, CYBB, CYBRD1, CYP20A1, CYP26B1, CYP2U1, DAB2, DAZAP2, DCBLD2, DCTN6, DCUN1D1, DCUN1D3, DCUN1D5, DDHD1, DDIAS, DDX46, DDX5, DEDD, DENND10, DENND11, DENND5B, DERL2, DGKE, DGKH, DHRS12, DIP2A, DLC1, DLEC1, DLGAP1, DMRTA2, DMTF1, DNAJB9, DNAJC16, DNAJC27, DNAL1, DNM1L, DOCK4, DOK6, DORIP1, DPH6, DPY19L3, DPYD, DPYSL2, DPYSL5, DRD1, DSG4, DSTYK, DUSP2, DUSP8, DYNC1LI2, E2F1, E2F2, E2F3, E2F5, EAF1, EDA2R, EEA1, EEIG1, EFCAB14, EGLN1, EGLN3, EGR2, EGR3, EIF4A2, EIF4E2, EIF4G2, EIF4H, EIF5A2, ELAVL2, ELK3, ELK4, ELOA, EMSY, ENPP5, ENSA, ENTPD4, ENTPD5, ENTPD7, ENTREP2, EPB41L5, EPGN, EPHA4, EPHA5, EPHA7, EPHB4, EPS15L1, ERAP1, ERBB3, ERC1, EREG, ERI1, ESR1, ETV1, EXPH5, EZH1, F2R, F2RL2, F2RL3, F3, FAF2, FAM117A, FAM117B, FAM13A, FAM13C, FAM168A, FAM199X, FAM219B, FAM227A, FAM3C, FAM53A, FAM8A1, FANCD2, FAS, FASTK, FAT2, FAT4, FAXC, FBXL22, FBXL3, FBXL5, FBXO11, FBXO21, FBXO28, FBXO31, FBXO48, FCHO2, FEM1B, FEM1C, FER, FGD1, FGD4, FGD5, FGF12, FGF4, FGF5, FGL2, FIBIN, FIGNL1, FJX1, FKBP5, FLT1, FMNL3, FNBP1L, FNBP4, FNDC3A, FNDC3B, FNIP2, FOXA1, FOXJ2, FOXJ3, FOXK2, FOXL2, FRMD4A, FRMD4B, FRMD6, FRS2, FSD1L, FURIN, FXR1, FYCO1, FZD3, GAB1, GABBR2, GABPB1, GABRA1, GALNT10, GBF1, GBP3, GCA, GDF11, GGCX, GID4, GIGYF1, GINS4, GIT2, GJA1, GK5, GKAP1, GLIS3, GLO1, GMCL1, GNB5, GNPDA2, GNS, GOLGA1, GOLPH3, GON4L, GOSR1, GPAM, GPATCH2, GPC6, GPR137B, GPR137C, GPR26, GPR6, GPR63, GRAMD1A, GTPBP10, GUCY1A1, GXYLT1, HAPSTR1, HARS1, HAS2, HAUS8, HBP1, HCN4, HDAC4, HECA, HECTD2, HEG1, HESX1, HIBCH, HIF1A, HLF, HMBOX1, HMGA2, HMGB2, HMGB3, HOOK3, HP1BP3, HPS5, HS3ST5, HSPA8, HTR2A, HYCC2, HYDIN, IFIT5, IGF2BP1, IGSF10, IKBIP, IKZF2, IKZF4, IL17RD, IL1RAP, IL25, IL6ST, INHBA, INO80, INTS6, IPCEF1, IPMK, IPO7, IPO9, IQSEC1, IQSEC2, IRF1, IRF9, ISM1, ISM2, ITCH, ITFG1, ITGA4, ITGB8, ITPKB, ITPRIPL2, JAK1, JAZF1, JPT1, JRKL, KANSL1L, KAT2B, KATNAL1, KBTBD8, KCNB1, KCNE4, KCNJ10, KCNJ8, KCNK10, KCNQ2, KDM2A, KIAA0513, KIAA1191, KIAA1671, KIF13A, KIF14, KIF23, KIF26B, KIF3B, KIF5A, KIRREL1, KLF10, KLF11, KLF12, KLF3, KLF9, KLHL15, KLHL2, KLHL20, KLHL28, KLHL36, KLK7, KMT2A, KMT2B, KMT2C, KMT5B, KPNA2, KPNA3, KPNA4, KRT10, KRT23, L3MBTL3, LAMA3, LAMP3, LAMP5, LAPTM4A, LASP1, LCOR, LDLR, LDLRAP1, LGI2, LHFPL2, LHX6, LHX8, LIAS, LIF, LIMA1, LIMK1, LMO3, LONP2, LPGAT1, LPIN1, LPP, LRCH1, LRIG1, LRP1B, LRP8, LRPAP1, LRRC20, LRRC55, LTV1, LUZP1, LYPD6, LYST, LZIC, M6PR, MAGI3, MAP10, MAP3K1, MAP3K12, MAP3K13, MAP3K14, MAP3K2, MAP3K20, MAP3K3, MAP3K5, MAP3K8, MAP3K9, MAP7, MAPK1, MAPK4, MAPK8, MAPK9, MAPRE1, MAPRE3, MARVELD3, MAST3, MASTL, MAT2B, MAVS, MBD5, MCC, MCF2L, MCHR2, MCL1, MCM3, MCTP2, MDM4, MECP2, MED12L, MED17, METAP1, MEX3D, MFAP3L, MFN2, MFSD8, MICA, MICOS10-NBL1, MICU3, MID1, MIDN, MIMS1, MINDY2, MINK1, MKLN1, MKNK2, MKRN1, MMAA, MMP2, MMP24, MMP3, MOG, MOSMO, MPDZ, MRGPRX3, MRPL19, MRPL43, MRTFB, MS4A14, MSMO1, MSR1, MSTO1, MTA3, MTCL2, MTF1, MTMR3, MTURN, MUC17, MVK, MXD1, MXI1, MYCL, MYCN, MYCT1, MYF5, MYLIP, MYNN, MYO10, MYO19, MYO1D, MYO5B, MYO5C, MYT1L, NAA30, NAA50, NABP1, NACC2, NAGK, NANOS1, NAPEPLD, NAV2, NBEA, NCEH1, NCKAP5, NCOA3, NDEL1, NDNF, NEDD4L, NEK9, NETO2, NEURL1B, NEUROG1, NEUROG2, NFAT5, NFATC2IP, NFE2L1, NFE2L2, NFIB, NFIC, NHLRC3, NHSL3, NIBAN1, NIBAN2, NIN, NIPA1, NKIRAS1, NMUR2, NOL4, NOTCH2NLA, NPAS2, NPAS3, NPAT, NPLOC4, NPM1, NR2C1, NR2C2, NR2C2AP, NR2E3, NR4A2, NR4A3, NRBP1, NRG3, NRIP3, NRP2, NRSN1, NSL1, NTN4, NTNG1, NTRK2, NTRK3, NUFIP2, NUP35, NXF1, OCRL, OGA, OLFM3, ORMDL3, OSBPL5, OSM, OSR1, OSTM1, OTUD1, OTUD4, OXR1, P2RX4, PAF1, PAFAH1B1, PAFAH1B2, PAG1, PAK5, PAM, PANK3, PANX2, PAPOLA, PAPOLB, PARD6B, PAX6, PBLD, PBX3, PBXIP1, PCBP2, PCDH15, PCDHA1, PCDHA10, PCDHA11, PCDHA12, PCDHA13, PCDHA2, PCDHA3, PCDHA4, PCDHA5, PCDHA6, PCDHA7, PCDHA8, PCDHA9, PCDHAC1, PCDHAC2, PCMTD1, PDCD1LG2, PDE3B, PDGFRA, PDGFRB, PDK3, PDLIM5, PDPR, PDRG1, PDZD11, PEAK1, PEX5L, PFKFB3, PFKP, PFN2, PGBD5, PGM2L1, PGP, PHAF1, PHC3, PHF1, PHIP, PHLPP2, PHTF2, PIK3R1, PIP4K2A, PITPNA, PKD1, PKD2, PKIA, PKMYT1, PKN2, PKNOX1, PLAG1, PLAGL2, PLCB1, PLEKHA3, PLEKHM1, PLEKHM3, PLEKHO2, PLPPR5, PLS1, PLSCR4, PLXDC2, PLXNA1, PNPLA4, POGK, POLQ, POLR3G, PON2, PPARA, PPARD, PPM1A, PPP1R12B, PPP1R15B, PPP1R1C, PPP1R21, PPP1R3B, PPP2R2A, PPP2R3A, PPP3R1, PPP4R3B, PPP6C, PPP6R2, PPP6R3, PRCP, PRDM10, PRDM6, PREX1, PRICKLE3, PRND, PRR11, PRR14L, PRR15, PRR16, PRRG1, PRRG4, PRRX1, PSD, PSD3, PSG3, PTGDR, PTGFRN, PTGR3, PTGS1, PTH, PTHLH, PTPDC1, PTPN21, PTPN3, PTPN4, PTPRD, PTPRJ, PTPRO, PTPRT, PUDP, PURA, PURB, PXDN, PXK, PXYLP1, RAB10, RAB11FIP1, RAB11FIP4, RAB11FIP5, RAB12, RAB22A, RAB30, RAB3B, RAB5B, RAB8B, RABEP1, RACGAP1, RAD17, RANBP6, RAP2C, RAPGEF4, RAPGEFL1, RAPH1, RARB, RASA2, RASD1, RASGEF1A, RASGRF2, RASL11B, RASL12, RASSF2, RAX, RB1, RB1CC1, RBBP7, RBL1, RBL2, RBM12B, RBM41, RBMS1, RBSN, RCAN3, RCCD1, RCOR1, REEP3, REL, RELL1, REPS2, REST, RETREG2, RETREG3, REV3L, RGL1, RGMA, RGMB, RGS4, RHOC, RILPL1, RIMBP2, RLIM, RMDN3, RNASEH2B, RNASEL, RND3, RNF11, RNF128, RNF13, RNF145, RNF2, RNF217, RNF24, RNF38, RNF6, RNH1, ROCK2, RORA, RORC, RPF2, RPGR, RPS6KA1, RPS6KA2, RPS6KA4, RPS6KA5, RPS6KA6, RRAGD, RRAS2, RRM2, RRP15, RSBN1, RSRP1, RUBCN, RUFY2, RUNX3, RXFP1, S1PR1, SACS, SALL1, SALL3, SAMD12, SAMD8, SAMTOR, SAR1B, SART1, SASH1, SCAMP2, SCAMP5, SCD, SCN1A, SCN2A, SCN2B, SCN3A, SDC2, SEC22C, SEMA4B, SEMA5A, SEMA7A, SERF1A, SERF1B, SERP1, SERPINB8, SERTAD2, SESN2, SESN3, SETD2, SFMBT1, SFR1, SFXN5, SGMS1, SGTB, SH2D5, SH3BP5, SH3GLB1, SH3PXD2A, SH3TC2, SHANK2, SHOC2, SHTN1, SIK1, SIKE1, SINHCAF, SIRPA, SIRT5, SKI, SKIL, SLAIN2, SLC11A1, SLC12A3, SLC16A6, SLC16A7, SLC16A9, SLC17A7, SLC22A23, SLC24A2, SLC24A4, SLC25A27, SLC25A36, SLC29A2, SLC2A4, SLC30A7, SLC31A2, SLC33A1, SLC35F3, SLC36A1, SLC39A6, SLC40A1, SLC41A1, SLC45A4, SLC46A3, SLC49A4, SLC4A4, SLC4A8, SLC5A3, SLC6A9, SLCO1C1, SLITRK2, SLITRK3, SLITRK4, SLMAP, SMAD1, SMAD4, SMAD5, SMAD6, SMAD7, SMIM13, SMIM14, SMOC1, SMOC2, SNTB2, SNTG1, SNX12, SNX16, SNX21, SNX8, SNX9, SOBP, SOCS6, SORL1, SOS1, SOWAHC, SOX4, SP8, SPACA4, SPATA1, SPOPL, SPRED1, SPRY4, SPSB4, SPTY2D1, SQSTM1, SRCIN1, SRGAP1, SRGAP3, SRPK1, SRPK2, SRSF2, SS18L1, SSH1, SSH2, SSX2IP, ST3GAL1, ST6GALNAC3, ST6GALNAC6, ST8SIA2, STARD8, STAT3, STC1, STK11, STK11IP, STK17B, STK38, STRIP2, STX6, STXBP5, STYX, SUCO, SULF1, SUMF1, SUSD1, SUSD6, SYT10, SYT16, SYT17, SYTL4, SZT2, TADA2B, TAFA1, TAGAP, TANC1, TANC2, TAOK1, TAOK3, TASOR, TBC1D15, TBC1D17, TBC1D2, TBC1D20, TBC1D8B, TBC1D9, TBCEL, TBL1X, TBX3, TCEAL7, TCF4, TCF7L1, TENM1, TENT5C, TET1, TET3, TFAM, TGFB1I1, TGFBR2, TGM2, THBS2, THRA, TIAM1, TIGAR, TIMP2, TLE4, TM2D2, TMBIM6, TMCC1, TMCC3, TMED5, TMEM100, TMEM123, TMEM127, TMEM131L, TMEM132B, TMEM138, TMEM167A, TMEM168, TMEM242, TMEM25, TMEM265, TMEM267, TMEM50B, TMEM64, TMEM9B, TMTC1, TMUB2, TMX3, TNC, TNFAIP1, TNFRSF21, TNFSF11, TNFSF13B, TNKS2, TNRC6B, TNRC6C, TNS1, TOPORS, TP53INP1, TP73, TPRG1L, TRAF4, TRAPPC10, TRAPPC14, TRDN, TRIM3, TRIM36, TRIM37, TRIM8, TRIP10, TRIP11, TRPV6, TSC22D2, TSG101, TSHZ3, TSKU, TSPAN9, TTC39C, TTPAL, TTR, TUSC2, TWF1, TXLNA, TXNIP, TYW5, U2SURP, UBAP1, UBASH3A, UBASH3B, UBE2B, UBE2D1, UBE2J1, UBE2Q2, UBE2W, UBE3C, UBR1, UBR5, UBXN2A, UEVLD, UGCG, ULK1, UNC80, UNK, UNKL, URI1, USP24, USP28, USP3, USP31, USP32, USP46, USP53, USP6, UTP14C, UTP23, UXS1, VANGL1, VASH2, VASP, VCPKMT, VDAC1, VEGFA, VEZF1, VLDLR, VPS26A, VPS53, VSX1, WDCP, WDFY2, WDFY3, WDR33, WDR36, WDR37, WDR64, WEE1, WFS1, WNK1, WNK3, WNT9B, WWP2, XIAP, XIRP2, XRN1, XRRA1, YES1, YOD1, YPEL2, YPEL4, YTHDC1, YTHDF3, YWHAQ, ZBTB18, ZBTB20, ZBTB21, ZBTB33, ZBTB4, ZBTB41, ZBTB47, ZBTB6, ZBTB7A, ZBTB8A, ZBTB9, ZC3H12C, ZC3H7B, ZDHHC1, ZDHHC21, ZDHHC8, ZDHHC9, ZFAND4, ZFP28, ZFP91, ZFPM2, ZFYVE21, ZFYVE26, ZFYVE9, ZHX2, ZNF107, ZNF148, ZNF2, ZNF202, ZNF217, ZNF236, ZNF25, ZNF264, ZNF280B, ZNF362, ZNF367, ZNF385A, ZNF417, ZNF445, ZNF510, ZNF512B, ZNF532, ZNF597, ZNF652, ZNF704, ZNF780B, ZNF800, ZNF805, ZNF827, ZNFX1, ZRANB1, ZSCAN20, ZXDA
